Source: Rummagene, which extracts columns of genes from supplementary tables. Genes are given as human symbols even where the study used another organism, and not in the table's order.

Genes (8): CCT2, CCT3, CCT4, CCT5, CCT7, CCT8, GAPDH, TCP1
Column: 13018_2019_1161_MOESM1_ESM.docx-0-Gene
Caption: The relative gene expressions of α-SMA, COL-**1**  Table S1. List of siRNA sequences used in this study. Figure S1. Immunohistochemistry analysis of the expression of CCT6b in human contractive knee capsule (A) and normal control sample (B). Arrows indicate the CCT6b staining (magnification × 10). (DOCX 2594 kb)

Paper: PMC6507144
